Paper: PMC7179850
Gene lists read by software from the paper's tables and supplementary files (Rummagene). Names were converted to human gene symbols, whatever the organism studied; row order is not kept.

Column: pone.0232103.s007.csv--gene_name
Caption: 4A. The details of the included SNPs are shown in supplementary tables (S1 to **S6**)  SNPs included in the LASSO model for the T1k dataset.(CSV)  Click here for additional data file
Genes (162): ABCC11, ABLIM1, ACTL8, ACTL9, ADGRG1, AGBL1, AHNAK, AJAP1, ANKH, ANKS1B, ANO2, APBA1, APOE, ARHGAP18, ARHGEF10, ASAP2, ATP10A, AUTS2, AXIN1, BCAS3, BDKRB1, BMP5, BPIFB6, BRD3, BRINP1, BRINP3, CACNG4, CATSPERB, CCNJL, CD274, CD44, CD8B, CDH20, CELF2, CFAP46, CLSTN2, CNDP2, CNTN4, CNTNAP2, COL26A1, CYRIA, DACH1, DCLK1, DNAH5, DYNC1I1, DYNC2H1, EMP2, EOGT, ERBB4, EXOC3L2, EYA4, EYS, FAM120B, FAM174B, FMNL2, FSTL5, GRID1, HFM1, HOGA1, HPS5, HTR2A, IKZF2, IL23R, IQCE, ISM1, ITGB3BP, IVD, JAKMIP3, KCNAB2, KIF14, L3MBTL4, LNPEP, LPAR3, LRPPRC, LRRC4C, LRRN2, LRRTM4, MARCHF10, MAT1A, MBOAT1, MDM4, ME3, MEIS1, MGAT5B, MKI67, MKLN1, MORF4L1, MREG, MS4A3, MYO10, MYO18B, NECTIN2, NEDD4L, NIPA1, NPAS3, OSBPL10, OTULIN, PACRG, PALLD, PHLDB2, PIK3CA, PITRM1, PKHD1, PLA1A, PLAGL1, PLXNA4, PM20D1, PP2D1, PPP1R3B, PRDM5, PRIMA1, PRMT8, PTER, RAPGEF4, RBFOX1, RBM20, RFX3, RYR2, SAMSN1, SEMA6D, SETBP1, SGCD, SGCG, SLC5A1, SLC6A17, SLC8A1, SLC9A9, SMARCD3, SNX10, SOX6, SRI, SSR1, ST6GAL1, STAM2, STAT4, STK32B, STXBP6, TCF4, TEAD1, TEK, THEMIS, TMBIM4, TMEM132C, TMEM177, TMTC2, TOMM40, TRIOBP, TRPC6, TSG101, TSHZ2, TSPAN2, TUSC3, UBE4B, UTRN, UXS1, VANGL1, WFS1, XYLT1, ZC3H3, ZDHHC7, ZNF365, ZNF638

Column: pone.0232103.s008.csv--gene_name
Caption: Moreover, the model decreased the total number of SNPs needed from 433 to 358 (**S7 Table**)  SNPs included in the LASSO model from mix-models for the T1k dataset.(CSV)  Click here for additional data file
Genes (137): ABCC11, ABLIM1, ACTL8, ADGRG1, AHNAK, AJAP1, ANKS1B, ANO2, APOE, ARHGEF10, ASAP2, ATP10A, ATXN1, AUTS2, AXIN1, BCAS3, BDKRB1, BMP5, BRD3, BRINP1, BRINP3, CACNG4, CATSPERB, CCNJL, CD274, CD8B, CELF2, CNDP2, CNTN4, CNTNAP2, COL26A1, CYRIA, DCLK1, DYNC1I1, EMP2, EOGT, ERBB4, EXOC3L2, EYA4, FAM120B, FAM174B, FMNL2, FSTL5, GRID1, GRXCR2, HFM1, HOGA1, HPS5, HTR2A, IFT140, IKZF2, IL23R, IQCE, ISM1, ITGB3BP, IVD, JAKMIP3, KCNAB2, KIAA1217, KRT6B, L3MBTL4, LGR5, LNPEP, LPAR3, LRRN2, LRRTM4, MARCHF10, MAT1A, MBOAT1, ME3, MEIS1, MGAT5B, MKI67, MKLN1, MORF4L1, MREG, MS4A3, MYO10, MYO18B, NECTIN2, NEDD4L, NIPA1, NPAS3, OR1N1, OSBPL10, PACRG, PALLD, PHLDB2, PIK3CA, PITRM1, PKHD1, PLA1A, PLAGL1, PLXNA4, PM20D1, PP2D1, PPP1R3B, PRIMA1, RAPGEF4, RBFOX1, RYR2, SAMSN1, SEMA6D, SGCD, SGCG, SLC5A1, SLC8A1, SLC9A9, SMARCD3, SRI, SSR1, ST6GAL1, STAM2, STAT4, STK32B, STXBP6, TCF4, TEAD1, TEK, TFCP2, TMEM132C, TOMM40, TRIOBP, TRPC6, TSG101, TSHZ2, TSPAN2, TUSC3, UBE4B, UTRN, UXS1, VANGL1, WFS1, XYLT1, ZC3H3, ZNF365, ZNF638

Column: pone.0232103.s002.csv--gene_name
Caption: in Fig 4A. The details of the included SNPs are shown in supplementary tables (**S1**)  SNPs included in the BSWiMS model for the Top100 dataset.(CSV)  Click here for additional data file
Genes (11): APOE, BMP5, FMNL2, MARCHF10, MEIS1, NECTIN2, PITRM1, PP2D1, TOMM40, TUSC3, XYLT1

Column: pone.0232103.s006.csv--gene_name
Caption: SNPs included in the GALGO model for the T1k dataset.(CSV)  Click here for additional data file
Genes (11): APOE, IVD, MAT1A, MEIS1, NECTIN2, PP2D1, RAPGEF4, STAT4, TOMM40, TRPC6, UXS1

Column: pone.0232103.s003.csv--gene_name
Caption: SNPs included in the GALGO model for the Top100 dataset.(CSV)  Click here for additional data file
Genes (17): ADGRG1, APOE, BMP5, CD8A, FMNL2, INO80D, L3MBTL4, NECTIN2, NXN, PITRM1, PP2D1, PVR, RAPGEF4, TMEM177, TOMM40, TUSC3, XYLT1

Column: pone.0232103.s005.csv--gene_name
Caption: SNPs included in the BSWiMS model for the T1k dataset.(CSV)  Click here for additional data file
Genes (22): APOE, BMP5, BRINP1, CNTNAP2, ERBB4, FMNL2, ISM1, MARCHF10, MEIS1, NECTIN2, PITRM1, PP2D1, PPP1R3B, RAPGEF4, SGCG, SLC8A1, STAT4, STK32B, TOMM40, TUSC3, UXS1, XYLT1

Column: pone.0232103.s004.csv--gene_name
Caption: SNPs included in the LASSO model for the Top100 dataset.(CSV)  Click here for additional data file
Genes (23): ADGRG1, APOE, BCL3, BMP5, CD8A, FMNL2, L3MBTL4, MARCHF10, MEIS1, NECTIN2, NXN, PITRM1, PP2D1, PVR, RAPGEF4, SLC6A17, TEAD1, TMEM132C, TMEM177, TOMM40, TUSC3, UMAD1, XYLT1
